Paper: PMC11793774 (part 11 of 25)
Gene lists read by software from the paper's tables and supplementary files (Rummagene). Names were converted to human gene symbols, whatever the organism studied; row order is not kept.

Column: ppat.1012456.s006.xlsx-Ciliated-Unnamed_0
Genes (2363): TSEN34, EMP2, TRPM4, BZW1, DCTN3, ATP5PO, CDKL2, PYURF, IFT140, TOR1AIP1, NECTIN2, UBA1, VPS13C, MRPS33, SNAPC5, SGTA, UACA, MRTFB, HDAC5, VAPA, HES1, TM9SF3, PRRT1B, GRAMD1A, IARS2, SPINT1, RSF1, TMEM61, KLHL13, COX5A, PTEN, TXNL1, MRPL40, PLEKHS1, JMJD8, DHX29, NUDT4, RAB21, HDLBP, RPL26, NONO, CKB, KLF3, PHF10, RRP7A, BAG4, ZFAND3, BLOC1S5, PSCA, LRRC57, CAST, PNO1, COX7A1, SDHD, MORN2, FGGY, DCPS, MRPL33, PLTP, ODAD4, RNF20, ATP1B1, CCDC121, CYP4B1, SELENOK, DNAI3, KCTD11, UTP18, TRMT5, AP3D1, DNAJC19, NELFCD, PGRMC1, SERPINA1, EFEMP1, SMC3, ERGIC1, CAT, CD74, RASA1, CERS4, NHERF1, MRPL38, UFC1, MRPL39, SURF4, DALRD3, WDR1, SRSF6, COBL, SMC1A, DCXR, CEP131, NAPA, LAGE3, CHD9, PARD3, MSN, DRC10, AFG3L2, AKR1A1, NMRAL1, SRRM1, ZC2HC1A, MEX3C, GMDS, MYL9, CKLF, AKR7A2, CCDC30, EFR3A, MANEA, TCEAL2, SPAG7, TMEM259, PHIP, ZNF408, ATP6V1D, MTPN, STRIP1, MORN1, SLC39A1, LRWD1, RBM14, TSLIG1, PUM1, ATP6AP1, PSMB1, PHF11, GALNT11, GPHN, ACADSB, DTD2, TAF10, CHMP4B, FCF1, CD46, UQCC2, HNRNPH2, DUSP1, PGLS, DDX39B, EML2, TPRG1L, OVGP1, THRA, SPMIP11, ERP44, AKR1B10, RAD23B, TTC8, PLA2G2C, RPL23A, RARS1, DDX1, CLDN8, CCN2, UBAP2L, HNRNPK, DEK, AFTPH, CDS1, PTPN6, PDAP1, IFT54, ISCA1, CHRAC1, DAP, CLTC, SNRPE, STAR, IFT81, ARF5, ZDHHC9, RAB10, TWF1, STXBP1, DNAAF6, MRPL52, SYPL1, IDI1, FAIM, NUMA1, TTC12, SFTPC, GNL2, COXFA4, DNAJA4, RPL15, PPP1R21, UNC45A, RAMP2, RBM38, TRAPPC2L, LNPK, USP48, BABAM2, CCDC50, CHP1, WDR47, SPAG17, IFI30, TNFRSF21, GPRC5C, DHX15, TMEM107, POLR3H, PAIP2, COL20A1, EMC2, FAXDC2, RIC8A, GSTP1, TMEM98, SRSF8, ARHGAP39, GLYR1, FBXL3, TULP3, ZFPM1, HNRNPM, EIF3I, XRCC1, ATXN7, DAP3, BCLAF1, RBM7, AKAP13, PRRC2C, SPAG8, LRRC23, SPECC1L, FAAH2, CRYAB, SPCS1, EML4, BTF3L4, ARHGDIA, MINDY3, TEKT2, ARB2A, TMEM230, DEFB1, IRF2, HNRNPC, SRXN1, CAPSL, CAPN1, RPLP2, SUB1, PRKCZ, FAU, RSAD1, CDC34, DPP7, NIPA2, PPP4R3B, DYNC1LI2, GPT2, CRNKL1, PCIF1, DNAH7, CLXN, SLC25A6, FADD, MAP4, ZDHHC1, RSBN1L, ADAR, HECTD1, RHOB, AEBP2, EIF4A1, KMT2C, ACO2, NAA16, BCAS2, SINHCAF, COX7C, EBPL, PPP1CC, LIPT2, TMA7, CYC1, CACYBP, DOK1, DERL3, DHRS1, SLC29A1, BRI3, FAM174A, RAB2A, MICU2, TM9SF1, RP9, RPH3AL, KIF27, MFF, MAP3K11, SHPRH, ORC4, TINF2, RTRAF, P4HTM, UBALD2, LCN2, PEX1, SERBP1, MRPL42, ISCA2, WDR33, CTBP1, LRRC46, PPP2R2A, CEBPD, CHST9, PHLDB1, SCP2, TARDBP, STX2, PIP5K1B, CCDC91, MATR3, ZNF670, EFTUD2, OGA, HADH, STOM, TGOLN2, EBAG9, HPGD, OXCT1, MIDN, BTBD3, PARD6B, EID1, INTS5, NAT14, PPP2CB, PRKAR1A, MARK3, SARAF, GPX4, EHMT2, NIT2, PARK7, RPS13, EMD, ALDH16A1, ARL13B, TAF6, CFAP58, TMED10, FAM3C, ARMH1, TRIB1, VMO1, IFT43, D2HGDH, RPS4Y2, PSMC3, TMEM131, SELENOF, GSR, CDC42EP4, HBP1, ATF6B, ATP5MC3, VPS35, RUVBL1, RIGI, TCEA2, TUSC3, CCT8, ERBB2, RPS26, ADAP1, CTNND1, VPS51, SLC4A1AP, RAB28, TNRC18, TADA2B, ELAVL1, PPME1, PSMG2, NSD3, WDR83OS, CXADR, SREK1IP1, EVL, GPR63, RBPMS, SKIC2, RNF130, COPS5, MAGED1, DDT, TMEM256, DNAI2, AGTRAP, CDK2AP2, FURIN, RPP21, GAPDH, MBP, CIAO2A, CCDC191, ENPP5, COPS8, CAPN10, CD2AP, LIMS1, TRPT1, CERKL, MRPL13, ETF1, CSRP1, TST, DHX16, SDF4, CSPP1, R3HDM4, ELF1, KIF1C, TPGS1, PMPCB, HSD17B8, TES, SOCS3, RXYLT1, SMDT1, SLC22A16, AP2M1, TENT5C, MRPL32, NDUFA8, OS9, ATP5PD, REST, HNRNPU, ACTG1, EXT2, DELE1, GSTK1, VPS52, CABCOCO1, ARGLU1, ZNF24, TRIP10, ACP6, CFAP61, NSFL1C, MEF2A, TIMM23, DDX18, DNTTIP2, PFN1, B3GNT7, OXT, RNF39, HINT2, BASP1, FRG1, RAB14, PDLIM7, NDUFA2, NSF, WASF2, MRPL47, CNOT10, DYRK1B, CEP126, MFN1, HIPK3, STAT2, MRLN, UQCC5, TRAPPC10, NAP1L4, YWHAB, NR1H2, PUDP, ALOX12B, LSM7, LRP2BP, HINT1, HINT3, HDGF, TPP2, SEC62, BCAS1, KRTCAP2, KCMF1, MED8, CDADC1, MAFF, FAM161A, VCP, PDGFRA, SRP54, TRIM38, RAP1B, MICOS13, CMTM6, SNRPN, SPACA9, RIBC1, AKAP14, IFT27, SLC11A1, SDHC, PPP1R16A, IRF2BP2, DNAI4, YIPF3, KATNIP, MTIF3, DNAH10, MAP1LC3B, WAC, STOML2, NTMT1, ULK4, NFKBIA, NPM1, MTRR, CHMP2B, PPP1R2, CCDC47, MRRF, CBFB, TNFSF10, LRRC56, MED31, N4BP2L2, BCAP29, EIF4G2, RAB11FIP4, ISOC2, SCG5, TKT, TSPAN12, DNAAF11, NOP10, NFYB, STAT1, PPIG, CFAP210, H1-2, ASB8, RRBP1, GOT2, RETREG2, WRNIP1, RPUSD3, LMCD1, SF3B1, HSD17B4, VPS4B, EGR1, POLR2B, MICB, PCDH7, IGFLR1, CKAP5, FMO3, SMYD3, TPM4, SNTN, FAM177A1, NUDT22, PPP2R5E, MSL3, OAS1, PRELID1, TEDC1, CTTNBP2NL, MRPL44, RNF6, COX7B, SLBP, PARP3, IKZF2, OSBP, CSNK1G3, YEATS2, KARS1, TANK, PTPN1, UQCRH, SDHA, SACM1L, ANKRD26, ST14, CD52, ISCU, METAP2, HSBP1L1, RABL6, CSNK1E, PRPF40A, TXNIP, PSENEN, SSU72, EPAS1, SYN2, AGPAT5, MED25, IQUB, KLF2, S100A13, UBXN2A, SSR2, MZT2B, XRCC6, CLDN4, MRPS6, ENAH, C2CD2L, CWC22, RPLP1, CFAP46, HMGB2, KNOP1, SFPQ, IL13RA1, SOD2, HSD11B1L, SERF2, NUFIP2, ATE1, GOLGA2, NEMF, KMT5B, KRIT1, BAD, CYBA, FANK1, MRPS35, CCDC78, KDELR3, NOAZFP, MARVELD3, CRY1, WLS, NPEPPS, CPEB4, RAB5A, DRC7, FOSB, NSMCE1, STX7, GLMP, FBXO11, NSDHL, DYNC2I1, CUX1, HSPBP1, ENTREP2, C2CD5, GGNBP2, TOPBP1, CYB561, MAP4K5, CA8, ATP5F1D, RFK, PLCB4, CMIP, MRPL41, HSPA8, MUC15, FOXA1, VPS13A, ORAI1, GCN1, BECN1, NSG1, SSBP2, KIF13B, PRP4K, SPEN, CCDC25, TTC36, SERTAD3, CABIN1, TCTN1, DUSP14, BCL2L2-PABPN1, THYN1, CST6, HNRNPD, KLHDC3, NDFIP1, UBE2Q1, ACOT13, PCMT1, POLDIP3, RASD1, HACD3, HNRNPDL, MRPS21, FBXO16, PCNX4, TSNAX, VWA3B, SERPINB11, RASSF9, POLR2F, MAP3K5, KAT6B, ESD, WSB1, EBNA1BP2, CCAR2, ARMC9, NHSL3, MRPS18C, CIBAR2, WDR82, LRRCC1, TEX26, CLDN3, EMC6, IKBKG, RGS22, SPRYD3, EHF, ABI2, COPG1, MEA1, ANP32E, HSF1, PDS5A, TXNDC12, WDR38, MTRF1L, PHACTR2, VGLL4, RABAC1, ABRACL, CACNB3, CEP104, OSBPL1A, RNF19A, PSMB7, TIPARP, HACD4, ZBTB33, NOL7, PDHX, TFF3, CCDC9, SCD5, EIF4H, BCAT2, OTUD4, R3HCC1, H2AC6, HSPA5, NFYC, SQSTM1, SORT1, KIF5B, PAQR8, NAA38, HOOK1, RPL22, SIRT2, HACL1, ZBTB1, IRF7, EIF3H, TRAM1, SNRPD2, RNASEH2C, BRAF, CHID1, LAPTM4A, EIF6, CETN3, TMEM126A, TAX1BP3, SLC39A7, MRPS12, VSIR, EXOSC7, UHMK1, PARVA, ENKD1, METRN, BLVRB, SYCE3, HLTF, PRDX2, PGAM5, SLC25A32, DMAC1, MGLL, VAV2, ANKUB1, SPATA18, CCDC138, SLC37A4, KDF1, FBXO27, RAB11A, NOA1, ACAP2, ASCC3, BRD4, LGALS3BP, NBEA, XRN2, KATNA1, UNC119B, TOMM7, PUM2, PSMD8, DNAH5, DEGS2, UPF2, ATP6V0D1, TUFM, ARFIP2, ST6GALNAC5, OSTF1, DTX3, KLHL23, KRT10, COA5, GNG12, GUCD1, EIF3K, DEDD2, SSNA1, RPL31, TIPE1, MAP3K13, DYNLL1, PDIA4, DUSP11, NT5DC1, CMC1, CETN2, HNRNPLL, ZNHIT1, SLC11A2, UBE2N, IFT56, GNAI3, PKIB, FOS, PRKCD, YTHDF2, TMEM50A, SCGB1A1, MT1E, PSMC1, TUT4, POLD2, ST3GAL4, MGP, CCDC181, SNX2, GUK1, CFAP299, KIF19, MTURN, APOO, MBD2, YWHAH, TEKT1, SEC11C, GMPR2, DDX17, AHCY, DDX56, UXT, SPATA33, SYNJ2BP, LONP2, SPSB2, RNF114, AFDN, ERP29, TMEM212, PHRF1, VAV3, CALCOCO1, EIF1AX, RASSF6, NPC2, ERRFI1, TTF1, DERPC, BORCS8, PHF3, DNAJC7, UFSP2, MAPRE1, RRAGA, MTNR1A, ERBB3, NSRP1, RRAGD, AK1, KPNA1, KPNA3, SENP6, PSMD3, ASAH1, RPS4X, U2AF2, CBX3, CANX, DCUN1D1, WIPI2, ZNF511, TMEM138, CCDC170, PITPNA, TMEM59L, MAP1A, MYL12B, MACC1, DNAJC10, TBCD, FKBP1A, TIMP3, COX4I1, PRR7, USP11, RBM39, KANSL1L, TRPM7, TMEM131L, DRC4, MED28, REXO2, ALAS1, WDR45B, NAA35, PSMB3, HDAC1, NOL12, RASSF10, RTN4, MYH14, ATXN7L3B, SNAP29, FBXO36, NOSIP, SWAP70, NFIC, SPIN1, MARCKSL1, YTHDF3, TMEM255B, GON7, SMARCA2, CSNK1G2, ZFYVE21, MPC2, ARMC3, NXPE3, OSBPL8, CRACDL, GTF3C3, BPTF, DDR1, NME7, REXO5, CDK8, APPL2, ARL14EP, SF3A1, UBE2V2, HSP90B1, RBM8A, STAM, MIPEP, BRWD1, HSD17B11, SMIM22, TEKT3, BMPR1A, OSCP1, PLP2, CNST, LAMTOR4, PAIP1, CD58, IFT52, STK17A, PTP4A1, TRAF7, PSIP1, IDH1, EFHC2, GPBAR1, NDUFV3, SLC12A4, ARFGEF1, BAZ1B, SLC7A6OS, CYCS, USO1, MCL1, KRT23, NARS1, PGK1, HSBP1, PGM2L1, S100P, AK2, LRP10, UBE2J2, TNRC6B, GADD45GIP1, PDCD2, NKAPD1, RPS20, IRAK3, YBX3, BTG2, VASP, SPAG6, NRF1, COX6B1, CFAP100, COQ5, PSMA1, DPY30, NFIA, SERTAD1, IFI6, PUM3, DIDO1, CREM, NDUFB3, ALKBH5, MIER2, ZFAND2B, ARMC8, NEK10, KCTD17, PIN4, CCT7, METTL14, USP9X, ARFGAP3, HPRT1, IDH3G, NUDT16, SRD5A1, SPTAN1, CLN6, COX17, RPL10, TMC4, TIA1, NCOR1, NUBP2, ENPP4, NPHP1, TMEM179B, MACROD1, ZMAT2, UBE3A, SLC17A8, FUBP1, MRPL21, TCOF1, ZMYM2, FARP1, HNRNPH1, FCN3, ADSS2, ABCF2, XRCC5, WDR13, INTU, FAM107B, RBM25, PROM1, MPDU1, MPC1, BCAR3, XPO7, CLDN23, PYM1, SNF8, PLBD1, UBN2, STN1, USP2, YWHAE, SNX3, ACAA2, RHOT2, SRSF1, SLF1, TRIB2, SETD2, SLC25A24, CTBP2, PRMT5, PTPN2, WWP1, ZCCHC17, TCF25, BBS4, PFDN2, GSK3B, SEPTIN2, GABARAPL2, MTHFS, PSMC5, L3MBTL2, ANKRD12, TSPYL2, EIF4G1, OGFR, ARHGAP5, TGM2, MT2A, CRIP2, PPDPF, PDCD6IP, FERMT2, SERPING1, SFT2D1, MCRS1, CFAP161, UBE2I, MID1IP1, TREX1, KAT8, LRRIQ1, ANP32A, VPS26A, PGM1, ATP5F1B, EIF3A, STK25, RAB7A, NEK1, S100A6, SLC25A36, CFAP70, MAOA, TKFC, CYB5R3, MRPS34, RANBP1, RPL23, TRIM22, TRAF4, MISP, ATXN7L1, XBP1, GDF11, KRAS, RSPH1, FAM216B, HTATSF1, NUCKS1, RXRA, SMN1, PDZD11, BRIX1, CXCL17, MYH9, PSMB10, PIK3C2A, CCDC33, PREPL, IFT122, VOPP1, UNC13D, SCAF8, CFAP57, CFAP263, UBE2M, NCOA3, MSI2, UBA3, VPS28, ATP5MG, SND1, MEAF6, AP4M1, GRAMD2A, FBXO34, NEK7, SPATA6, LRRC49, TM2D3, MARCHF10, SP100, COMMD1, PRKAA1, PIK3AP1, DBNL, CCDC51, SNX7, TRA2A, MOB4, ATF3, PSPC1, RBM18, PBX1, DNAJB1, ANKRD31, COMMD7, COMMD6, MRPL20, AKAP8L, MBTPS1, LYN, GNAL, MT-ND4, TALDO1, RHOA, LCA5L, MRFAP1, SOAT1, EIF3L, PSMB8, PPIE, ARV1, TPM3, TP53BP1, TRAK1, FGFR1OP2, MTCH1, GTF3A, PSMB2, U2SURP, SIK2, SPR, RPGRIP1L, TRMT6, RNF7, TASOR, BBLN, OGFOD1, PFDN6, RXRB, FTH1, CREBL2, TGFBR2, DXO, DDB1, SUN1, TMEM208, PPM1J, PSMD1, STK24, ID2, USP1, TUSC2, AK3, CLTB, ZDHHC3, CLEC2B, HERPUD2, PPP1CB, S100A11, CXCL11, SH3GL1, RBM27, TPR, SEPTIN6, KIAA1191, SAMHD1, RAMAC, TEKT4, TMEM231, GNG5, GPN3, ARHGAP18, VAT1, CAPG, CSNK1D, ODF2L, MRPS14, CCPG1, PRR18, AFAP1, CDK2AP1, NAXE, PCYT2, FBXO15, VPS26B, B3GNT2, COMMD9, NABP2, VWA3A, RAMP3, GOLM2, FBXO38, PRR14L, MFAP1, RNF128, PIH1D2, EPC1, UBE2E3, TOP2B, PPP4R4, STPG1, ARFRP1, GIPC1, DYNLT4, GTPBP4, CFAP99, CMBL, RBFA, SLC44A4, TXN2, B9D2, PAICS, ARHGEF9, AKR1C1, TIMM17A, ARF6, SRSF5, ARHGEF28, SLURP2, ADH5, VEGFB, ROS1, EEA1, NXT2, MIEN1, PPP4C, ASCC1, FKBP8, CEP170, CD59, LGMN, PKP3, CD164, MBNL1, ME2, DUSP22, ARMCX1, IST1, DCTD, RPP38, SDF2L1, UBE2L6, SLC9D1, ACADVL, ARID4B, ELAPOR2, PFDN5, ZNF706, IRF3, NIPSNAP2, FNTB, GLUL, SNRNP200, BBOF1, UBE2H, SHISA5, AK8, PLS3, TIPRL, RIOK3, TRIR, BCL2L1, KREMEN1, PAGR1, SCAF1, SUMO1, ZBBX, ROGDI, GHITM, TRUB2, PLEKHA5, PINK1, SARS1, RORC, THAP10, CDC42, SOX4, CEBPB, APLP2, LMAN1, RBX1, CNTLN, SF1, LAMTOR5, WFDC2, RFC1, AMZ2, TMED9, CBX7, SNX4, SNRPB2, ABR, PAFAH1B1, PNRC2, SAR1A, CYTH2, NUCLEOLIN, MAGED2, CALM3, ZNF524, DHX8, SMAD2, SSR3, RNASE4, ANKRD65, SNRPD1, SLC25A39, SUCLG2, RWDD2B, DNAJC3, CMPK1, DAZAP2, DNAH11, HSD17B10, GCLM, CAB39, CCNI, CSDE1, CSNK1A1, PRXL2A, GOLPH3, KCTD20, FAM162A, BDH1, PHKG2, BABAM1, GLRX, ERCC1, ATF1, CCDC146, CCDC107, FIS1, RPN1, DPCD, TSPAN6, CTSL, PARP14, ZBTB35, RPAIN, LAMTOR1, TTC39B, PPIL4, STMND1, ACSF2, SUPT5H, UBE2V1, RBM26, SNRPA, DDX3Y, SEC13, HNRNPA0, DHRS9, RNF2, EIF2S2, LARP4B, SNRNP70, SMARCE1, RSL24D1, MAPK1, PIGR, MRPS26, MRPL34, MAP1LC3A, UPF3A, TMOD3, GBP3, EXOSC8, KDELR2, CARD19, CCDC92, ARHGAP32, BAIAP2L1, AK7, AP5S1, ANP32B, OMA1, SLC35A5, CERS5, DNAJC8, SLC25A29, ANAPC16, TMEM175, TTC5, HSPD1, EPCAM, VEZF1, GSN, ANKZF1, ATF7IP, PLCH1, RUNX1, DYNLT3, LIN37, COBLL1, SSBP4, CPSF3, GREM1, NOP58, SIN3A, ALDH3A1, TDRD7, SLC39A3, FYTTD1, MED11, CFAP77, HEBP2, DISP1, CILK1, CSNK2A1, EWSR1, ARF4, CFAP69, TRNAU1AP, DMAP1, ECRG4, CCNG1, CCP110, XPNPEP1, MAB21L4, EMC10, ANKRD27, ATP6V0E1, RRP15, SIRT7, APP, MRPL57, DLD, DNAH6, SRPK2, DCAF8, BLTP3B, SNX5, IFI27, CCDC160, SNAPIN, YY1, POLR2E, RPAP3, AGGF1, MT-CO3, H1-0, GABARAP, TOPORS, BRCA1, PSMA7, GFPT1, MEIG1, MS4A8, IFIT1, RBL2, TIMM8B, MARCHF7, ROMO1, DECR2, PLEKHF2, AURKAIP1, REPS2, DDX3X, LLGL2, ELMO3, XPA, ZNF584, DECR1, CLIP1, RPS6, FUZ, DYNC2I2, MANF, UBQLN2, USP28, GTF2F1, BFAR, GGA3, MIMS2, TTLL7, ACBD3, FAM32A, AGPAT4, CTSB, RPS2, APEX1, PPIB, UFL1, CCND1, ETHE1, PRPS2, PDHB, DMPK, RPS14, PSMC2, MACROH2A1, ARL6IP5, FAM81B, RPL37A, KIF21A, TMEM100, LRRFIP1, PER1, SFTPB, CORO1B, PCMTD2, PPP2R1A, C11orf97, MED30, SMS, RPS6KA1, CRACD, ARFIP1, KIZ, EFCAB11, PLEKHA3, NR4A2, STAU2, TMED4, RPL27, PIK3R4, GFER, COPB2, DDX5, ANXA1, MTMR14, USP33, RILPL1, IRF1, GART, RAMP1, RAB5B, AGR3, NUB1, LAMTOR2, HPCAL1, DDIT3, UBL3, ALDH3B1, SELENOH, DTNBP1, TRAP1, CD81, TMEM128, LSM14B, UBE2S, LARP1B, GOLM1, CAPN7, NENF, IFT88, NME2, MAT2B, DENR, BNIP3, UTRN, RBM34, ST6GALNAC1, EYA2, PSMA6, POP5, SELENBP1, PRNP, TRABD, ARL5A, ARL4A, CEP41, TOGARAM1, ID1, B2M, CHCHD6, METTL21A, PSMD2, GAPVD1, RNASEH2A, TAGLN2, RAB1A, THAP4, STAG2, ZFAND5, CCDC59, EMC4, FABP5, ZNF689, CLNS1A, DBNDD2, LYPLA1, UQCRB, UROS, CHD7, FXR1, LYRM2, TRMT112, RPS24, TM9SF2, SELENOT, WDR74, RAB8A, APPL1, RIIAD1, ADH1B, POLH, DGUOK, RNF10, DNAJA2, RTF1, POLR2G, HP1BP3, AQP3, RNF13, STK3, PLEKHG2, RPL38, SNRPD3, CD82, TXNRD1, PPM1G, ELMOD3, RELL1, EIF4A3, FUCA1, MKLN1, CBX5, DHX30, HOPX, APBB3, SEPHS1, NIPSNAP3B, KIF24, LZIC, JMJD1C, DYNC1H1, NDUFB9, ATXN10, ZNRD2, INTS11, ITPA, UCP2, FAM76A, TMEM216, DYNC2H1, SUPT7L, PSMA5, ARRDC1, SESN1, NXNL2, SEPTIN7, ZBTB48, MT1X, NFIX, CDKN1A, N4BP1, BROX, SQLE, BORCS7, NDUFB4, VILL, ST13, SLC5A7, DENND6B, MAPK6, LEO1, PSMD6, NUDT18, B3GAT3, PEX11B, HAUS2, HIBADH, GCLC, TMEM70, SKIC8, IL6ST, GTF3C6, ANKMY2, MRPL10, FAAP20, SAMM50, UROD, AGR2, ATF7, PERP, DHPS, ACAD11, SF3B2, NDUFB11, ZFHX3, FAM174C, JADE1, DRAP1, SLMAP, H1-10, NBN, MYO1E, ING2, SDCCAG8, MTX2, CWC15, JTB, F11R, TMPRSS3, HOOK3, MRPL36, CTNNA1, MAP9, AP2B1, RERE, CDV3, MICAL2, ZFR, DYNC1I2, KLHDC2, PRPF8, ATP2A2, SYNE2, PTPN12, GET3, SPATS2L, NELFA, SNRPB, RTCB, OST4, ANG, CLU, HBS1L, CHD1L, NDUFV1, ALYREF, PSMB4, POLR1C, RBM17, NOP14, SRD5A3, DAZAP1, SAMD4B, ZNF226, C1QBP, FUT5, TC2N, ARMC2, EPS15L1, CRB3, MAT2A, CASC3, BST2, LARS1, KIAA0232, MIA2, UBE2R2, ZFAND6, RMND5A, UQCRQ, STAP2, UBALD1, SSBP3, RWDD1, GSTM4, CCN1, GLRX2, RWDD4, GPD1L, BAG1, PRMT2, MAK, DAD1, PSMD4, THUMPD1, POLR3K, VAMP3, NDUFS4, MTDH, EGLN3, SNRNP40, SLFN13, PPP4R1, LARP7, PCED1A, RING1, ATRAID, CBY1, SLC25A10, MYDGF, PLAAT4, UBE2K, MT-ATP6, FBP2, HADHB, COX5B, CHPT1, CFAP52, KIF6, ANKEF1, PDCD4, MT-CO1, ALCAM, ODC1, CDC23, IK, RALGAPA2, BCAM, CCDC39, ZNF579, EDF1, TBC1D24, DRC9, RANBP2, COX20, DTWD1, RNF115, PKP2, HIF1A, SCAF4, CIB3, EIF1AD, RBM10, USP9Y, ACTL6A, UBR2, LASP1, DLAT, ARHGAP1, MVP, CEP57, GTF2B, IQGAP1, CHD4, VPS41, IFI27L2, SYNGR2, ZNF581, PNN, YBX1, KCTD10, LYZ, FARSA, RSL1D1, TMEM144, PHAX, RPS18, COPB1, ZC3H14, FMO2, RC3H1, MTA3, MAP7, ISG15, PCNA, ZFP36, SAFB, SMIM15, CCNL1, FCHSD2, GPBP1L1, SERINC5, DHX58, SNAPC1, BRMS1, PSMA2, PJA2, JHY, ELOA, PDLIM5, SLC35B1, GAS7, EHBP1, STMN1, SEC31A, TAX1BP1, DDRGK1, CBX1, EIF4B, FAM3A, RAD17, MBNL2, DCAF6, NUCB2, ARCN1, DPP3, NDUFB10, TBC1D17, AARS1, PAPOLA, ATF6, TACO1, PSMA4, ADRB2, TMEM38B, SPG21, NDUFAF2, REEP5, HEATR9, CST3, PNKD, IFNGR2, PM20D2, CD151, QRICH1, ENC1, GOT1, TTC1, RASL11A, JAG2, CYB5A, CHMP2A, TLR1, FEZ2, UBQLN1, HSPA9, UBE2B, NSA2, FKBPL, OAZ2, CCDC71, HIPK1, GATD3, DNAJC21, DNAAF5, GALM, AMFR, OPA1, PARP12, URM1, TSN, ODAD2, IFNGR1, ZNF664, KRCC1, CCDC89, NICN1, EXOSC4, BIK, ECSIT, THAP7, TMX4, POLDIP2, RPS8, CFAP43, MBD4, ZNF528, MIER1, CXXC5, ANAPC10, IRF9, MRPL9, ASL, FBXO9, ERGIC2, RPS11, RPS7, CYB5R1, SAP18, UTP6, KRT7, SSR4, SMARCA5, TNFRSF1A, UBAC1, EFCAB10, CAPS2, DNAAF10, TOB2, CLPTM1, CCDC69, MEPCE, TPRKB, MTMR6, KTN1, CTR9, DNAJC1, BCL10, TSPAN1, IFT80, PRKAR2B, ERLEC1, CORO2A, RASGEF1B, RPS21, STK16, BUD23, CDC37, TBCC, CLIC5, ILK, VMA22, MYO6, FHAD1, EIF1AY, PPP5C, ALG13, CCT2, SPTBN1, CAPZA2, ILF3, CDC42BPG, HTT, PHPT1, NRBF2, TOX4, ATRX, MRPS23, EFHB, UCHL5, AATF, BTBD1, EFHD2, CA11, MBD6, ZFP36L1, NFRKB, CFAP126, DNAAF2, MGST1, TCTA, MLKL, APOL2, NDUFB8, SMARCB1, EPRS1, PLEKHM1, CNBP, RBMS1, ZMAT5, STARD10, QARS1, IFIT3, ZNG1A, LIMCH1, SPATA7, TPI1, USP6NL, GPBP1, MXD4, CIBAR1, CIPC, JUP, RPL9, MED27, PSMD10, MKKS, RPL6, RNF181, UBE2L3, TMEM254, GLTP, SPEF2, RARB, E2F4, SRSF2, SDCBP, PIGT, NASP, WDPCP, ITM2B, ACTB, RHBDD3, COG7, ZNF749, EIF2B1, KLHDC9, PSAP, SLTM, AKIRIN1, FKBP4, ZRANB2, PSMC4, DNAJB12, SELENOI, DDX24, MSRB1, ATG12, MAPK15, CBR1, NOP56, HNRNPA1, PEBP1, PSME2, MTARC2, NOP53, MNAT1, PIBF1, ALDH7A1, CCDC12, PPHLN1, ERH, VIM, MRPS9, MVB12A, AZIN1, INTS10, MCUB, MRPL45, ELOC, SERINC2, NCK1, HMG20B, TMEM258, CASP4, STRN4, CFAP73, OAT, MCAT, STYXL1, TP73, NDUFA5, TMEM59, SH3GLB1, STAMBP, HNRNPF, VPS37B, SCN2A, IDH2, SPSB3, SDR16C5, CDC5L, LUZP1, ABO, UBXN11, SETX, RPL10A, SLC25A38, PCBD1, UBB, WDR54, GLRX3, CALCRL, LSM14A, CHCHD10, RP1, EML1, KDM3B, TSPO, RSPH14, PRMT3, MTCH2, ST6GALNAC2, ETFB, OSGEP, SDHAF4, ZMYND10, BRD7, CAMTA1, IQCK, RPL28, SLC25A11, GPS2, CDC73, NDRG2, TPPP3, SYNJ1, RALB, IQCE, TVP23B, PHOSPHO2, BUD13, MBLAC1, CNIH4, BSCL2, NUDT3, ATP6V1B2, KRR1, LCOR, FAM120A, AAGAB, CIMAP3, CPT1A, HERPUD1, NFE2L2, FBH1, FKBP5, SPNS3, NAPG, STING1, PHF1, IFNAR1, CNTRL, CUL3, NAGK, SCNN1A, MVD, PSMB9, SCAF11, CCT5, GSK3A, SPMIP1, TRMT9B, LATS1, WTAP, BPNT2, AP3S2, MED17, ZNHIT2, BRK1, RNASEH1, KAT14, HEXA, CNN3, RPS3, CS, CTDNEP1, TSFM, RAB3GAP1, CCNDBP1, BOLA3, ATP5F1A, DENND2D, CAPZB, MED29, DNAJB6, CFAP221, FBXO6, USP14, PLEKHB2, AP2S1, ABI1, GSPT1, TTC16, ZNF574, RBM42, LZTFL1, KIF26B, NDUFS6, RPL12, FKBP3, TMEM160, RSRC2, AGTPBP1, SERPINE2, MRPL48, GADD45B, TMEM18, BUD31, JUNB, TMEM45B, NCBP2, DBT, CALR, ZNF644, SPINT2, CFAP54, ANKRD66, MRPL14, JDP2, OSBPL6, COASY, PLAAT3, WDR18, JUND, SMARCC1, SGSM3, TFG, GTF2I, SLC38A10, MED19, LRIF1, PLEKHB1, CFAP276, ADIRF

Column: ppat.1012456.s006.xlsx-Fibroblast-Unnamed_0
Genes (175): SERPING1, FIBIN, IGFBP7, CHN1, RPS4X, SOD3, TNFAIP2, PRPS2, C1R, RPL15, B2M, PRELP, RPS4Y1, IFI6, THBS1, KTN1, EIF3G, ATP2B1, CFD, GALNT17, DUSP1, JUND, TCIM, ACSS3, MT2A, EIF3L, S100A10, CHRDL1, GNG11, PCOLCE, MAFF, CDH11, GADD45B, RNASE1, SPRY1, PSMB9, FOSB, IRF1, C7, HSPH1, SKIL, KLF10, CDO1, NR2F2, FBLN5, CDKN1A, RPL37A, FAH, PLCG2, EPSTI1, ANXA1, AKAP12, IFI27, SOD2, COL14A1, PDK4, ZBTB16, MAP1B, PABPC1, B3GLCT, ITGBL1, RPL39, SEMA3D, HSBP1, SLIT2, SFTPA1, RPL8, GCN1, TRA2B, MT-ND6, MT-ND4, GLRX, GBP3, THBS2, RPL24, ARHGDIB, RGS3, CLU, IL1R1, IER3, UBB, SFTPC, CD74, TMEM179B, DNAJB1, BMP5, PTPRG, RYR2, GDF10, NFKBIA, PSMB8, CHRNA7, DDX3Y, ATP1B1, TMSB10, CLEC3B, IRF9, DUSP6, RRAD, PZP, GSTK1, PIK3R1, CLN6, MT-CYB, TSC22D1, CD36, RPS18, EPAS1, C1S, CAT, ITGB1, MAN1A1, EGR1, LOX, GADD45A, NFKB1, BTG2, RPL6, DDIT3, TIMP1, PHEX, C11orf96, TAX1BP3, TCF21, JUN, DYNC2I1, MMP2, EPHX1, SHISA5, RPL13, CES1, FKBP5, ANGPTL4, F2R, PTGER4, SERPINE1, LBH, FOS, SRSF7, CCNI, OTUD1, ID3, ADH1B, STOM, IGSF10, SLX1A, TGM2, DPT, TXNIP, RPS20, DELE1, NR4A2, RPS28, MT-ND5, SFTPB, ATF3, MICB, HSPB1, RNF130, ICAM1, FMOD, RGS16, CCDC3, IFIT2, SCN9A, SLC39A4, NR4A1, HSP90AA1, RBP1, SERPINF1, NXPE3, GAS6, MT-ND4L, NPB, TSC22D3

Column: ppat.1012456.s006.xlsx-Fibromyocyte-Unnamed_0
Genes (603): KIAA0408, IFT38, TMC6, MRPL20, IRF1, CCNI, UBALD2, SERPINF1, SLC38A2, PTPRK, DHRS4, KDM1A, ADAMTS6, GNA13, ADH1B, LPP, SRI, SCARA3, ANK2, GLRX2, QTRT1, SFRP4, CXCL12, HSPA8, NOX4, ASPN, ACTG2, PLD3, ADIRF, SMAD9, KLF12, GBP3, MCFD2, TBX5, FKBP2, C1QBP, EFNB2, ZFP36L1, CDIP1, RPS20, LIMS2, NECTIN3, SLPI, AP2B1, PZP, EEIG1, SLC4A7, H1-0, ABITRAM, SPHKAP, AKAP6, UBQLN1, PALM, SPATS2L, TOP1, CITED2, ZBED1, TMEM109, BGN, APOE, SFPQ, GLIPR2, NSG1, UBL3, MT-CYB, TUBGCP3, MAP1LC3A, ARSB, EEFSEC, INSR, ENG, ACAA2, EIF5B, MOB4, PLCD3, INO80E, COL1A2, HCFC1R1, NFIL3, BICC1, SERTAD1, TRAPPC4, NKAP, CCNT1, PLOD2, GATA5, PPP1R10, RAB2A, ALDH1B1, VPS13C, ACTN4, SLC3A2, RAN, MED23, ABLIM3, SSR4, NR4A2, LAMA4, ELN, CIBAR1, STARD13, WBP4, RABGEF1, TNFAIP3, H1-4, CHCHD1, PRIMPOL, TGFB1I1, MOSPD3, DAP, ROR1, RBM14, NFKB1, DCN, SS18, CXCL3, BTG2, FLNA, ADAMTSL4, PKP2, SLC2A3, TXNIP, DPT, FOXO1, IGFBP4, RPLP1, GMPR2, MAP7D1, EGFL7, SH3PXD2A, COPS7A, RAMP2, RPL8, F3, MMP14, ROBO1, KDM6B, RARB, REL, SLC30A9, NCOA2, HOPX, MTA3, JADE2, PXDC1, TMEM123, PECAM1, NR4A1, ANXA1, TBX2, PGM5, IER3, TSC22D3, FAM162A, ARL3, VSTM4, ARID5B, GJA1, SOD3, CTNNA3, LUM, ABL1, NDST1, PNN, PTMS, SYT1, NVL, KLF4, NKTR, CDC42, CDO1, SFRP1, PLEKHF1, RBBP7, NDRG1, ZNF608, TNC, GMPR, PCDH7, PNRC2, PDIA3, EMP3, DCXR, LRP4, TNFRSF12A, CSRNP1, PSMD2, MXRA8, BAZ1A, CCDC3, ID3, SOD1, SLC39A4, UBE2E2, SDHD, MIDN, GOLIM4, PXN, MIER1, HSP90AA1, HHIP, AGPAT5, COL12A1, LAMB2, NAPG, ABHD17A, DMD, FKBP5, ISOC1, UBALD1, DNAJB1, RILPL2, GRHPR, EPAS1, TGFBR1, PDZD11, ERO1B, MAPK8, CAPRIN1, AUTS2, ADM, SOD2, PDCD7, RABGAP1L, MRPS23, ARHGAP42, NRXN3, SGCA, PCID2, CCN1, SOCS3, TRIB1, ZNF438, THBS1, NR1D1, NCOR2, GOLGB1, DNAJB4, ABCG2, HSPH1, AP1M1, ITGBL1, PRP4K, RPL6, BAG3, PDLIM7, CACNA1C, CST3, HSPB8, MT1X, HEBP1, SYNE2, DBN1, EXT1, RNF5, CEP162, SAMD4A, ID4, SPACA9, TMBIM6, RPS12, GSN, GIGYF2, LAMTOR1, RGCC, C11orf96, CREG1, SPRY1, SCN4B, TIMP1, MYOF, MFAP5, LMOD1, RBAK, LDLRAD4, LAMB1, EOGT, PLTP, PSME4, CHD3, ATF3, CENPC, SETX, ACTA2, MARCKSL1, EIF2S2, ATIC, CCDC93, CH25H, MAN1A2, RCAN1, OGT, TSG101, CEBPB, CALU, POGLUT1, AXL, CD81, CLTC, GLS, PSMA7, ITIH4, MPC2, RELB, MT2A, APOD, CLIP3, PTN, CDK2AP1, RETREG2, HMGN3, PLXDC2, WDPCP, TSSC4, SSR2, SMC1A, ZNF451, RBPMS, ELMO1, ZC4H2, B2M, ARF4, KARS1, FOXJ3, HEXIM1, LDHA, MRPL57, MT1E, RAB5B, SELENBP1, PABPC1, CDC42EP3, WASF2, RAB6B, CCL2, TUT7, AXIN2, TPM2, IFI6, STT3B, NXPE3, MAFF, PTPN1, PHLDA1, ABI3BP, SUMO3, IFT57, BCCIP, SF3A3, EIF4EBP3, TRPC4AP, CLDN5, COX7A2, ZNF800, PCGF2, MT-ATP6, BDNF, ANAPC7, TUBB2B, FOSL2, CREB5, NEDD9, PFDN6, MYLK, CHERP, CCNG1, AHDC1, METTL24, APCDD1, FNBP1L, RBM6, CDKN1A, VMA22, VGLL3, EIF3L, C2CD4B, MYL9, IL6ST, MATN2, RAB31, EIF5, TMEM176B, ARID5A, LRRC47, KALRN, NDUFB8, GATD3, MTUS1, VPS51, ITPK1, DES, ZFAND5, CSNK1A1, TNN, MMP23B, ANP32B, KCTD17, WDR83OS, SFXN4, MGMT, RPL37A, ECRG4, LMNA, NDN, CFH, GADD45B, PPT1, SRSF5, IKBKG, MED30, BCAS3, FADS3, CAVIN2, COL6A2, LIX1L, THBS2, OAT, HACE1, USP20, ADAM10, PACS1, TTC19, CCNK, PRKG1, PBRM1, FANCM, HNRNPK, RLF, XBP1, DNAJA1, CD164, AHI1, BUB3, POLD4, CLDND1, TUBB6, GTF2H5, CISH, CDK13, RUSC2, CDIPT, PDS5A, MRPS18B, MYOM2, MX1, VIM, ANXA2, SMARCE1, GGH, PELO, ZC3H13, SMARCD2, MYC, NDUFAF3, ZNF503, PDGFRB, PLSCR4, SYNJ2BP, NET1, CDA, ANKRD11, DRG1, MKRN1, RIF1, CD36, CAT, TAF1D, PTEN, TIMM8B, OXR1, DDIT4, LNX1, DHX29, GPX3, NR4A3, CNN1, MAP3K8, PPP3CC, GUCA1B, RABGGTB, EIF4ENIF1, FBLN1, NAV2, HACD4, NBEA, ST3GAL3, SYTL2, JUNB, MACROD2, MBD5, MICB, DPH3, DUSP1, TAOK3, CD82, FILIP1L, HDAC10, AHNAK2, C1S, RNF38, ZC3H12A, MT-ND6, ARNT, IRF2, IFT74, PCDH18, MIS18A, APOL2, PGAM1, ETS2, DDX3X, GRK2, ALCAM, PPP2R2D, ZBTB16, HIVEP1, ACO2, SIGMAR1, PKIG, CCN5, LTV1, ZNF445, ACTN2, CTSF, COL4A1, FRY, NES, PSMB9, TRAPPC10, CLEC3B, UGP2, RBM28, MINDY2, BNC2, SERPINE1, DOCK3, LMCD1, STAU2, CCNL1, S100A10, RTN3, SVIL, WFDC1, SOX4, GLUL, YBX1, CCN2, WEE1, HADHB, ARHGAP20, KCNMB1, HBEGF, PBXIP1, MYH11, NFKBIA, CHCHD10, LIMCH1, AMDHD1, RPS4X, GPRASP3, KTN1, ZNF7, SART3, IFRD1, POLR2I, NFATC4, NME3, DYNC2I2, DIDO1, PYCR2, RPL22L1, ID2, ZFP36, VCAN, MRPL41, PRKD1, SPNS1, EIF2B1, HSPA9, IRAG1, STXBP5, RARRES1, GNG12, HPGD, AP5Z1, H2AX, ANXA5, CKB, CALCRL, SORBS1, LGALS3, COPS2, SGK1, TSC22D2, FLI1, RCAN2, PALLD, RPS18, EMSY, CEBPD, DAZAP1, IGFBP5, CD2AP
